Source: Rummagene, which extracts columns of genes from supplementary tables. Genes are given as human symbols even where the study used another organism, and not in the table's order.

Genes (13): MT-ATP6 MT-ATP8 MT-CO1 MT-CO2 MT-CO3 MT-CYB MT-ND1 MT-ND2 MT-ND3 MT-ND4 MT-ND4L MT-ND5 MT-ND6
Column: ejhg2013282a.nxml--Region_gene
Caption: **Table 1**  Overview of variation in the sample of Danish mtDNAControl regionOther non-coding12S rRNA16 S rRNAtRNAsMT-ATP6MT-ATP8MT-CO1MT-CO2MT-CO3MT-CYBMT-ND1MT-ND2MT-ND3MT-ND4MT-ND4LMT-ND5MT-ND6Total

Paper: PMC4350597
